Paper: PMC12829751
Source: Rummagene, which extracts columns of genes from supplementary tables. Genes are given as human symbols even where the study used another organism, and not in the table's order.

Column: jhi_20250042.nxml-Table_1-Genetic_defect
Genes (32): ATM, POLD1, TCF3, IKZF3, SLC39A7, IGLL1, PSMB10, LIG4, BLNK, PIK3R1, CD79A, RAD50, TOP2B, FNIP1, FLT3LG, NUDCD3, PAX5, BTK, POLE2, RAG1, CD79B, PRKDC, NHEJ1, POLE, PIK3CD, NBN, RAG2, SPI1, IKZF1, SKIC2, TRNT1, DCLRE1C

Column: jhi_20250042.nxml-Table_2-Genetic_defect
Genes (10): BTK, ADA, RAG2, MYD88, PRKCD, RAG1, IRAK4, TNFRSF13B, AICDA, UNC93B1

Column: jhi_20250042.nxml-Table_3-Genetic_defect
Genes (10): TCF3, TP53, NBN, ETV6, TRAF3IP3, CDKN2A, USP9X, IKZF1, PAX5, SH2B3

Column: jhi_20250042.nxml-Table_4-Nearest_gene
Genes (17): IKZF1, GATA3, LHPP, CDKN2A, SP4, PIP4K2A, IKZF3, ARID5B, CEBPE, CDKN2B, IGF2BP1, TET1, ELK3, ERG, TLE1, BMI1, BAK1
